Source: Rummagene, which extracts columns of genes from supplementary tables. Genes are given as human symbols even where the study used another organism, and not in the table's order.

Genes (351): ARHGAP6 REPS2 ZCCHC2 ELMO1 DNAAF9 MEF2C SPTLC3 WWP1 BCAT1 SLC1A3 SELENOP PEAK1 GAS6 MYO7A DISC1 FGD2 NAALADL2 NRROS ITPR2 SHE CTSB RYR1 ARHGAP24 AFF3 TCF12 UNC93B1 FRMD4A YTHDC2 ETS2 CHSY1 IGF1 SPATA7 LILRB5 CHKA SGMS1 DNAJC5 NCOA7 PLB1 SPATS2L GSAP PMP22 FHIT AXL MERTK RERE COLEC12 PLXDC1 LRMDA FOLR2 SNX9 RNF130 ZSWIM6 TDRD10 SFMBT2 TTYH3 LRRK1 SMAP2 FCHSD2 FNBP1 CSF1R DUSP6 TNFAIP2 RHBDF2 TRIM14 DENND1A AUTS2 HDAC9 SYT1 ACSM5 SF3B1 SLCO2B1 EIF4G3 ARHGAP5 APPL2 SCARB1 SLC49A4 WASF2 ATG7 PRKN NPAS3 SNX8 TRPM2 FAM20A SRGAP3 NCF4 ME1 MYO5A EPB41L1 PPCDC PLEK ZMIZ1 ZDHHC14 BCAR3 SLC43A2 CR1 DISP1 ADAP2 TBXAS1 AP2A2 MS4A6A LDLRAD4 GAB2 SH3RF3 AKAP10 NRP1 ABCA9 PIK3AP1 PHKB MTSS1 ABCA6 SRRM2 STON2 SLC22A23 WLS ATP6V0A1 CALCR MKNK1 ZFYVE16 MS4A4E TBC1D9 APBA1 SPIDR EPB41L3 WDR91 ARHGAP8 ADGRG6 HRH1 IL10RA ANXA4 CYBB SYK NCOA1 NBPF1 HECTD2 FGF13 CENPP CXCL12 CLTC SLC2A9 NFIC PDE4D ARID3A IQCK SUMF1 ZFHX3 NLRP1 PSD3 MLXIP RGL2 RNF150 GRK3 SH3RF1 FOXO3 HCK IL12RB2 PGM5 BLVRB AP1B1 PNISR NSUN7 ARHGAP21 FNIP1 SAMD4A NAIP SESN1 STARD13 PLXND1 NBPF14 ITGA9 KLF7 ABCA1 SPI1 RBPJ KHDRBS2 ARHGAP18 EPS15 NFIA CPED1 PIAS1 ROR1 F13A1 RNF144B SOX5 MAF PDGFB TLR4 EEF2K RGL1 DIAPH2 MAMDC2 TBC1D4 RPH3AL SHMT1 CCDC170 TNFRSF25 ICA1 NRIP1 PHACTR1 SPIN1 KCNQ1 SRSF11 ANKRD12 PER3 MGAT5 MRC1 DRAM1 TET3 DMXL1 SCML2 GAS2L3 EVI5 FKBP5 GARNL3 CUEDC1 LGI2 TPCN1 GREB1 CD163L1 RBM25 P2RY14 RAB31 CREBBP FCHO2 WASHC4 CCDC149 CD163 IQGAP2 SLC9A9 TNFRSF21 EDA TMEM236 SPRED1 ATP8B4 WDFY2 NINJ1 CPM TBC1D14 ARL5C TNS3 NPL SLC45A4 ZEB2 TBC1D12 ATF6 CHN2 RAPH1 MYO15B AGFG1 MAP7 FCGRT RCN3 PID1 SNX6 FMN1 SIGLEC1 STAB1 DAB2 ATRN ZFP36L1 LGMN DIP2B RIN2 TMEM106A THRB BAZ2B SRGAP1 WDFY3 CABLES1 SCN9A CNTLN CSGALNACT1 RIN3 EYA2 FRMD4B DAPK1 SH2B3 PLEKHG5 LIMD1 NAV2 MVB12B RNF135 MS4A7 CNGA1 MCTP1 SPG7 TNRC18 SNX29 WWOX GOLGB1 RND3 TRPS1 TSPAN4 TMCC1 AFF1 KCNMA1 LYVE1 TCF4 ITSN1 PELI1 PTPRM LINC02798 SH3BGRL SCAMP5 GOLIM4 DEPTOR GYPC CMKLR1 KDM7A PLTP LAIR1 DTNA COLGALT1 SH3PXD2A ITGB5 FGD6 SLC40A1 GIMAP8 FAM13A PAPSS2 STX7 HNMT GOLGA4 QKI ARHGAP4 GABRB2 CYTH4 HEATR5A SNX13 NUBPL NCKAP1L ANKS1A JMJD1C LOXL3 FLI1 CAPZB FARP1 MAN1A1 VENTX SBF2 TNFRSF1A CYFIP1 SLC18B1 PPP3R1 HERC1 MPPED2 CACUL1 SLC38A6 TBC1D22A PDGFC RBM47 STK3
Column: 41467_2025_62964_MOESM10_ESM.xlsx-Macro5-gene

Genes (240): CEPT1 LMF1 NFATC1 ABCA1 IGF1R MAMDC2 GOLGB1 AGPAT3 PARL PLXND1 TNFAIP2 RPH3AL DNAAF9 C9orf72 FTH1 SH3TC1 LRMDA MTMR14 SLC2A13 NDUFB9 PLEKHB2 PI4KA RNF150 BROX MRC1 OGDH SLC9A9 MAF SH3BGRL MS4A4E GALNT11 TUBGCP3 TTN DAB2 STAM2 HPS4 PMS1 TPP2 S100A6 PLEKHG5 SNX18 GRK3 ARID1A RBM41 NEURL2 CCDC141 ZFYVE16 MTCL2 SIGLEC1 KDM4A N4BP2L1 IMMP2L CHID1 ME2 ZNF680 ZNF7 FARP1 CLEC2B VSIG4 MEF2D TM6SF1 CD163 SNX29 REL TPK1 MS4A4A RBM47 HRH1 ADAP2 CEMIP2 SYMPK STON2 B4GALT1 ZNRF2 EDA HADHB NAV2 BLVRB ATP11C NOTCH2 RBMS2 MYO5A RNF146 PDGFC ARHGAP18 TMEM268 CDC42BPA LYVE1 LRRC28 NEK3 LINC02798 PSD3 LGMN ZEB2 CPED1 ADAMTS2 PRPF38B PIKFYVE FCGRT RBPJ ASXL2 STARD13 SEPTIN11 PPFIBP2 SLCO2B1 SRGN CD84 KMT2D GLCE SYAP1 UBAP1 LRRC2 PTER NPAS3 CR1 PKN2 LDLRAD4 ITSN1 ZBTB16 FRMD4B DIP2B MBNL3 FGF13 DHDDS PEAK1 PML GPATCH2 NRP1 PDE4D NSL1 STAB1 CTSB MRE11 LPAR1 LACTB ETS2 MIS18BP1 MERTK MTMR10 MICOS10 P2RY14 MZF1 PLTP IL12RB2 GCNT1 TBC1D9B SH3BP5 ATP6V1C1 DCTN4 MTSS1 NCOA7 AP2A2 TRPS1 PLAGL1 CNTRL FAM91A1 PDK3 HDAC8 TYMP EPB41L1 ZSWIM6 DGKD SGMS1 MEF2C MS4A6A USP9X ST3GAL1 PIK3CG MAN2B1 APP SERINC5 ITPR2 CD163L1 CNDP2 SPEN RGL1 NFE2L2 POLR2A COLEC12 ABCA6 HLA-DMA MARCO ARHGAP17 CERT1 SPG21 IQGAP2 MADD WLS CMKLR1 CSF1R SLC35D4 ATG7 INTS9 BCAT1 MS4A7 MAT2A SH3PXD2A MAD1L1 F13A1 SNX30 CD83 RCN3 GALNT1 RPS6KA2 SETD7 ME1 FAM20A MPPED2 EFTUD2 TPM3 IRS2 DTNBP1 SIAH1 RHOQ GAS6 GLB1 KLF7 TTC7A MACROH2A1 DIP2A FGD6 MPPE1 LILRB5 NPIPB5 SPATA6 SELENOP BTK TRAF3 SLC17A5 SCN9A WDFY3 MAPK8IP3 CYBA TNS3 DNM1 GFRA2 WWP1 MAN1A1 PPP1R21 SPOP
Column: 41467_2025_62964_MOESM10_ESM.xlsx-Macro6-gene

Genes (762): RNF2 ST3GAL5 HLA-DPA1 FARP1 PTPN2 CLEC2B ZFYVE16 PEPD TRIM25 NFIA DENND11 CDK5RAP3 PDE4B PRR14L ABAT BAZ2B DSE WDR26 SUMF1 UTP6 IRAK4 CHD1 IRAG2 NCOA3 GAK ERMAP KCNQ1 PRKAG2 MEF2A NIN TET2 KDM2B KMT2D RPS11 RASGEF1B SSH1 UVRAG HPCAL1 ABCC1 TATDN3 CHST15 OGFRL1 EMILIN2 FCGR2A YPEL5 NAV2 JDP2 NRP1 MTMR6 TENT2 FOXN2 ARHGEF2 ITGA9 ARID1A IFNAR2 DNMT3A DRAM2 NT5C2 MGME1 NABP1 TIMM23B EXD3 NOAZFP TRA2B GLUL HEXA NSF NUP85 VPS8 GNG2 CAT CD84 CARD8 FCGR2B ACAP2 SLC27A1 ARHGAP30 MTMR10 PARP12 GIMAP8 ACVR2A CYBA MRRF PSMA1 CASP4 CHSY1 CTSC RNF19B VOPP1 LRRC8D ADCY7 STAT6 FAM53B C1GALT1 TSHZ3 RNF213 WNT2B BNIP3L SP140L HERC3 PAN3 ENTPD1 AGPS DST TGFBI NFATC2 CTTNBP2NL ENOX2 IL4R SNX24 GRAMD4 KLHL2 PTPRO GRIPAP1 SP110 NOTCH2NLC RAB12 FAM111A PLEKHM2 MACROH2A1 RAPGEF1 KLHL18 ZNRF2 SOAT1 CEPT1 CYRIA WWOX TMEM259 NCK1 ESR1 SLA ERICH1 CD86 SLC38A9 CHD4 EIF2AK4 ADAP2 MROH1 BROX NEK6 HAVCR2 CTBP2 RNASEH2B SNX13 SLC8B1 ST3GAL6 IL15 BANP CHD1L CPNE8 KDM2A ATP6V0D1 TAB2 TENT4A P2RY12 GTF2B NRIP1 WDTC1 C6orf62 SLC1A3 GSR MTMR14 MEMO1 PPM1D ATG16L1 SPG7 SETX PPM1F NPC2 RNF144B BOD1L1 SRGAP3 TPM3 ASCC2 FGD6 TMEM164 WASHC2C ABCC5 NANS CBL RPA2 GPATCH2L MBD6 EIF5 CMIP BID MS4A7 PI4K2A RAP2B PPP3R1 BLTP3A DIPK2A SLC11A2 UBC SETD7 SLC36A1 PCBD2 CEP135 XPO6 AXL GAS6 STAB1 GCNT2 NFIC HSPBAP1 RNF166 FEZ2 EVL NADSYN1 UBE2F SNX18 SLC9A9 PHF20 CTBS ZNF267 TOPBP1 SLC12A9 FERRY3 SRGAP2C PTPN18 TESK2 IRAK3 IRF8 SELENOO FIG4 ZNF75D WIPI2 HIRA STARD7 NCOA7 MFSD1 IL18 BRI3 SASH1 GARNL3 WIPF1 FTL ATP6V1B2 GASK1B SLC18B1 UNKL AHNAK SERPINB1 WASHC1 SGK1 SUSD1 ANXA4 TTF2 APPL1 ZNF106 MICOS10 FAM91A1 SNCA IL13RA1 FBXL20 AKAP10 CSK AFF1 PDE3B AKAP9 CCDC97 SAP130 STARD3 HPS3 RELL1 MTAP F13A1 CERS6 REPS2 DAGLB LUZP1 GIT2 PGS1 LCORL ERCC5 NPAS3 D2HGDH ACAD10 ARHGAP17 SPTLC2 RP2 DTNBP1 DENND5A GRAMD1A NUBPL ZNF655 PSAP IQGAP1 PRKN MX2 MBD4 DAPP1 SSBP2 ATF6 OSTF1 NLN AP3S2 ANKH VAV3 YAF2 INPP5D RAP2A GTF3C2 FBXO34 ANKMY1 TSPAN4 JMJD1C DNM1 ZFYVE26 RUFY3 ZMIZ2 TRIM38 IFI30 PIK3R5 CDKL5 ANGEL1 TMEM87B NEK3 FRMD4B WDR36 PHF12 GRB2 MIS18BP1 GCNT1 NFAM1 ZSCAN5A SCIMP SLC9A7 SAFB2 TBC1D2B EVI5 NCOA4 BLVRA NCF2 RPS9 TMCC1 RBM14 DENND4A RASSF1 HLA-DRB5 CABLES1 NAV1 SLC4A8 ASAH1 E2F3 IER2 LPCAT2 ZDHHC7 UBN1 CNTRL MAP3K20 APOD TNFSF8 GPCPD1 CRK TUBGCP2 EXOC3 EIF3D CCDC200 GLB1 PDPK1 CREBL2 TEC SEPSECS ARHGEF11 GOSR2 DCK PREX1 APAF1 DGLUCY ACSS1 SNX5 FOXO3 SMYD4 DCP2 WASHC4 GGA2 SGPP1 IL10RB NLRP1 EIF4A1 ATP6V1C1 HLA-DQA1 MADD DOP1B KLF6 OSBPL1A CSAD RASSF2 OSBPL11 TRIM14 TGFB1 NSUN4 PLXNB2 MAP3K1 PPFIBP2 LRMDA MIOS PSTPIP1 REL ZRSR2 PDK3 SNX27 TRABD TFEB TAPT1 DCAF12 FTCDNL1 CGAS SH3BGRL SP100 SH3RF1 MAP3K8 GNA13 APLP2 AGAP3 MYO15B DUS2 PSME4 LIMD1 WDR41 CAPZB PABPC1 TYROBP MKRN1 DNAAF9 TAOK3 IFI16 RAB4B SLC2A13 SYNJ1 FKBP15 ZNF780B FAM13A ATG16L2 MAP2K1 HERPUD1 GIGYF1 DNAJC13 MRC1 ICA1 GNG7 TYK2 BRD2 EPS8 TRAF3 PILRA NOTCH2 M6PR MAML2 WASF2 ITSN2 CRTC1 DGKZ NFX1 SLC20A1 ABCD4 MGAT1 FAM110B HEATR5A SRGN MAP3K14 BACH1 MGAT4A ITSN1 ELL GLCE PTPRM USP4 TBC1D16 FGD4 SCAMP2 HCLS1 RAB10 PARL PBRM1 TTC7B HPS1 MOB1B SPATA7 SYT17 KIAA0513 CCNL1 STX5 MINK1 NHSL1 FBH1 PLEKHB2 TCIRG1 WDR37 GRN NFKBIZ ANP32A MFSD12 HELZ ANKRD13D FPR3 ZCCHC10 SERPINB6 VPS13C OGDH ST3GAL1 STIMATE PARVB UBE2W HPGDS MAVS FBXO11 MILR1 PRUNE2 PPARD SGK3 ARMH3 B3GNT5 DCTN4 KDM1B EHD4 MARK2 ANKRD11 ARHGAP21 MFHAS1 MTA1 PTAFR TUBGCP3 VTI1B SRSF7 RUBCN C2CD5 MMP24OS PLD3 ARHGEF1 EIF4G3 PARP11 FMNL1 TTL CMTM7 CLEC7A CD163 IL6R GPR155 ATP6V0A1 NOL4L LRP1 STK40 ME2 FYB1 JAK2 PIKFYVE COMMD10 GIMAP5 LAPTM5 MTCL2 PPP6R2 ZNF652 PARVG SAE1 ZFC3H1 SDCCAG8 EDEM2 EPB41L1 PALD1 SAMHD1 CHD7 DUSP22 INPP4A BTK EMB ZNF710 HEATR3 HTT RIN2 CSF1R RAD51B PSEN1 RPS6KA2 SLC38A10 TMEM170B PUDP GOLGA4 MVB12B MDM4 GANC PRKD2 NFATC1 ADAM9 SHTN1 GCA VAV1 NPIPB5 PLEK TENT5A CTSZ STAT5A CAMKK2 CD4 DOCK11 FAR2 PECAM1 WDFY4 SHLD1 KDM3B RIN3 RNF114 AGPAT3 ALOX5 CRYL1 ARHGAP24 CTSH ATP2B1 TRAK1 EPSTI1 TBC1D12 TRAPPC9 ARRDC3 SAMD9L EHBP1L1 SMURF2 P4HA1 INTS10 CORO7 GALM BTN2A1 ABHD3 FAM133B SELENOP SIPA1L3 ELF1 MAML1 AGO1 XXYLT1 SMARCA2 CENPP STX7 ACTG1 TMEM268 CPED1 SYAP1 ITGB2 RPS6KA1 AP1B1 SKAP2 TFEC MSL3 OSBPL3 GNB4 AKAP17A WWP2 PID1 DAB2 MCL1 TCF25 OTULINL KIF16B MARS1 ZCCHC2 APH1B TXNIP ADPGK FTH1 LRRFIP1 ERCC8 RREB1 SRRM2 HEXB FMNL3 EFR3A TMLHE MAT2A NCEH1 PML TUT7 ZFP36L1 RCOR1 ARPC3 TPST2 CAB39 IVNS1ABP SEC14L1 LCP2 PRPF38B DIP2A RAPH1 GDAP2 SNX9 CD200R1 DHRSX MEF2C ATG4C HSP90AA1 HERC1 AGO4 ZNF680 CREG1 TIGAR SPAST DPEP2 VPS45 B4GALT1 ITGB5 SPI1 RALGDS XAF1 CPEB4 FAM117B SNX30 CCDC112 TK2 ARID4A PBX3 BLTP2 APPL2 TGIF2 ABHD12 ZNF700 PLA2G4A LY86 SH3TC1 PLAGL1 KLF2 DAP3 TRIM27 SAMD4A PER3 ETV5 RBM25 NAALADL2 MAN2B1 PLCG2 CCDC144A RCSD1 ITPR2 PSME3IP1 REX1BD RIPOR1 ZMYM6 GABPB1 DEF6 XKR6 RASGRP3 PPARGC1B ABL1 CLCN6 ACSF3 RPLP2 PACS2 TMEM144 ZNF217 FRMD4A SNX2 ABCA9 ADA2 PACSIN2 LMNA PPCDC GNB1 CPEB3 NEB TMEM51 GPR34 QSER1 TBC1D9B ZFP36L2
Column: 41467_2025_62964_MOESM10_ESM.xlsx-Macro7-gene

Genes (121): ACTB DPH6 DISP1 PEAK1 LYVE1 SLCO2B1 SLC9A9 GPR107 DAB2 ATP8B4 FRMD4A FRMD4B NCKAP5 SRGAP1 SH3RF3 TBXAS1 SELENOP CSF1R MS4A6A MYO9B TPT1 SYK FCHO2 STAB1 SRGAP2 FMN1 PDXK ZSWIM6 ITSN1 MSR1 KCNQ3 AFF3 TNRC18 EYA2 MEF2A TRA2B DCAF8 PLEKHG5 BMP2K DOCK4 RHBDF2 SGMS1 ADGRB3 FHIT ANKS1A FARP2 ZFHX3 SH3PXD2A ADAP2 WDR27 TLR2 MYO15B KLF6 ST6GAL1 MRC1 CPM PALD1 RNF150 PLXDC1 SNX6 ZNF254 ARHGAP22 DISC1 MAF CSF2RA HDAC9 ARHGAP24 LINC02798 RYR1 LRMDA IGSF21 EIF4A1 P2RY14 F13A1 TBC1D22A TNFAIP2 ETV6 LDLRAD4 MS4A7 CIITA ITPR2 ACSM5 ARRB2 PTPRE CD163 CIRBP GGA1 SNRNP70 CSGALNACT1 DTNA ADGRG6 FOXN3 ELMO1 GTF2F2 TRPM2 MAPRE2 VENTX IPO9 MTSS1 TRHDE CYFIP1 PID1 ACYP2 EDA SFMBT2 CCAR1 ADAM28 SLC1A3 BCLAF1 PLXDC2 NAV2 STK32B DNAAF9 AOAH SPRED1 RNF130 PELI1 PTMA FCHSD2 NRP1 MEF2C
Column: 41467_2025_62964_MOESM10_ESM.xlsx-Macro8-gene

Genes (1445): SPG7 D2HGDH TIAL1 FRS2 CDC42BPB LRRK1 CHID1 GRAMD1B CALCB CSNK1E MLLT10 RAC1 SRSF1 PKD2 BLNK TBCA NDUFAF7 CPLANE1 RBX1 HMBOX1 RNF217 ZMYND15 ACO2 PML TLR4 SRGAP1 SH3TC1 CSF2RA INO80 PTPRM PTS HECTD4 PIP5K1A SGPL1 ZBTB1 RGL2 LOXL3 PLAG1 KDM1A UBR3 PACRGL THRB PER3 CSGALNACT1 EEF2K ZSCAN30 CD2AP SIRAL2 VENTX SRRM2 MPPED2 KLHL7 ACCS SNCA CREG1 GNG7 KCTD3 USP40 DOP1A PACS2 ATXN10 EIF2AK4 SCAF8 ADAM28 RUBCN MTHFR SUCLA2 PLA2G15 CALM2 C2CD2 TRA2B PAPOLA FKBP5 EPS15L1 METTL16 PPFIBP2 PRR5 CYP20A1 RNF11 ITPRIPL2 CAMTA1 GAB1 CELF6 PABPN1 ATF6B KHDRBS1 CLK1 ZDHHC21 SRGAP3 TK2 CLEC4A CTDSP2 AKR1B1 SPTLC3 SHTN1 SMC5 HNRNPA2B1 TLK2 ASTN2 BTBD2 SREBF2 CCDC7 UBE3D MTUS1 YWHAE DAB2 TESK2 TBC1D2B ZDHHC14 TTC14 CRIPT NSRP1 DCUN1D2 KLHL18 BRAP C11orf58 SIRT1 VPS35L ABCC5 SRSF5 LYVE1 RRBP1 ADGRG6 AKAP8L SLC29A3 SEC31A CYP4V2 ERI3 APBA1 AP1G1 RYR1 SLC9A9 MAN2C1 SSH1 SF3A3 STARD9 BCAR3 CCDC50 RNPEP RNF150 IL13RA1 PARP1 GALNT2 RNF170 HGSNAT GKAP1 SIGLEC11 SLC35D4 ALG13 SHE STPG2 FBH1 CALCR BSDC1 ZNF783 ANKS1A PDCD6 ZNF644 TCEA1 MS4A6A DNAJC10 TBXAS1 KPNA6 TCF4 TBC1D22A EPN2 SEC23IP SFSWAP DDX46 SETD7 SUMF1 TRIO CHSY3 SGSM2 NAV2 PPCDC MAP3K8 KLF3 TMX3 AXL VHL SZT2 SMS MAU2 MCCC2 ZCCHC24 IRS2 METAP2 LONP2 CADPS2 PHRF1 NBPF19 HNRNPM EIF3F NPHP3 RFT1 LUC7L TSC2 REV1 C6orf62 WDR48 ZNF316 SMARCC2 FRA10AC1 CCDC170 MGRN1 AKAP6 TUT4 USO1 CAMKK1 CD14 RNF19B PDS5B TCP11L1 NF1 CNRIP1 IRF5 MAP2K5 GBGT1 LYPLAL1 MGAT4A SPATA7 ETV5 ECPAS LRIG2 PGM5 STK32B SESN1 CHD6 ZC3H7A IQCN PCMTD1 MBTPS2 ERMAP DUSP22 ETFA LDB1 DHRS3 DPY19L4 ERCC1 SLC66A2 MCM3AP HM13 METTL15 DHTKD1 NPAS3 MVB12B ARMH3 RSAD2 PXDC1 CPM USP24 LTBP2 SUGP2 ARL5A CTSB EML1 ACAD9 SETBP1 FMNL3 DHX30 SDK1 TMEM168 TNRC18 MILR1 RB1CC1 COMT BTG2 ORC2 AIG1 RNF130 SMURF1 IPO8 C3AR1 SF1 LUC7L3 ZBTB46 TNNI3K PTPN9 PHACTR4 ADD1 VGLL4 SCARB2 PSMD5 MRPS28 YME1L1 CAMSAP2 DRC8 STX2 BBS9 DDX39B SNX4 SKIC3 USP14 STX5 TTC28 NR6A1 TMEM219 TNFRSF11A KIAA0319L DARS1 CRYZL1 CEP63 MAP3K5 EPS8 MAVS MTR P2RX7 EIF2S3 CNIH3 TMEM94 HDAC5 EPB41L3 TPP2 ABCD3 EPC2 MAP7 CDC14B CREM SPRED2 AP1B1 UPF1 IFT172 ZER1 RIF1 TTC3 PARD3B SCRN1 CPSF6 ST7L PTPRE TSC1 NECTIN2 ANKRD13C SRGAP2 FTO STARD13 ACACA ARRDC3 NCKAP5 PMS1 ANKH PER2 NPEPPS ADCK1 ARHGEF7 ZNF721 SCP2 MAP2K7 NBR1 PCCA CBR4 NAIP PAN2 DRAM1 UNKL ZMYM4 DTNA TBC1D9 COLGALT1 CD163 ARID3A TNKS2 NBEA GTF3C1 CATSPER2 EEA1 ARHGAP12 UBE2E3 ATRN SH3RF1 RGL1 NSUN7 FNBP1L DEPTOR TBC1D12 ADIPOR1 BTAF1 ZBTB16 DENND5B HERC2 PAXBP1 MKKS EIF4B IGF1R MACROD2 GNB4 LINC02798 PPARGC1B GABRB2 CLCN6 ARRB2 ARHGAP21 MYO7A TUG1 CDKL5 MICOS10 UBE2E2 ARHGEF11 DICER1 TTC8 PGM2L1 DELE1 DENND1A NFKBIZ CAPS2 MKLN1 CASC3 DAAM1 ZKSCAN1 GMPS SLC37A2 PBRM1 GSAP GAS6 KMT5B ANXA5 NDUFAF5 SGMS1 SNX8 TTYH2 PLXNB2 SMAD4 PPM1A CUL5 SLC25A36 SFMBT2 RBM26 RIMKLB LMF1 ZNF532 MARF1 RPRD1A GATM HRH1 CEP95 YPEL3 DRAM2 HSD17B12 NUP85 CCDC171 KCNJ5 ROR1 LPAR5 BLOC1S6 ANKRD10 ALPK1 ESR1 CTDSPL ETS2 SNX6 ATP10A MAF ZMYND11 PIK3R1 NRP1 SENP7 TP53 ULK2 RNF214 UBE2B PLB1 WIPF2 FAM13A ALDH2 BLCAP MZF1 ZNF248 SMIM14 ERV3-1 MED23 NOTCH2NLA BRI3 RAD50 SLC2A9 TRIM44 GOLIM4 CUEDC1 LPAR6 HSDL2 BMPR1A NUP160 CCT6A MOV10 TECR RBMS2 TBC1D9B TRHDE APIP KIAA1958 WDTC1 NHLRC2 WRN POU2F1 CD83 ZC3H12C GNA15 MTHFD1L UBR4 SRSF11 TBC1D4 ADGRB3 WDSUB1 PAPSS2 MEF2A CREBBP STMP1 KATNBL1 TLR2 LDLRAD4 DHX36 KLF7 RUFY3 DTX2 ZNF331 INTS8 PHACTR1 TOGARAM1 RGP1 VPS54 BAZ2A RHOBTB3 DHX15 NCOA7 LRPPRC STAB1 RANBP9 LGMN SPIN1 DISP1 SLC18B1 SEC24A ZFP36L1 KLHDC1 LUC7L2 DCTN6 GAPVD1 SETDB1 AIF1 ERCC5 PPIP5K2 HUWE1 USP7 SMARCB1 SRGAP2C RNPC3 TTBK2 FMO4 SH3PXD2A ACSF2 AFDN CPEB2 GTF2I CARS2 CTTNBP2 PPIL4 PDK3 UBE2L3 ZNF25 NUBP1 SF3B3 PPP1R10 MGAT5 COX15 MXD4 CCDC66 ATP2A2 ZNF133 FPGT KIF16B HPS4 ANO10 SPATA6 DPYSL2 CHD4 HSPA4 DNAJC13 DENND5A DCAF8 TAF5L ZCCHC14 GTF3C2 MAML3 CENPP NOC3L GOLGA3 DISC1 BCLAF3 TMEM39B TNS3 KCTD13 INTS3 WASF2 FUCA1 ZNF780B NAV3 P2RY12 SPIRE1 SMAD5 CIRBP ZNF91 PHF2 ASXL1 MFAP3 BRD1 SLC15A2 ZBTB4 ARHGAP24 VPS45 EIF4A1 AKT1 ZNF710 NOAZFP TMEM51 CLASRP ZNF580 TTLL5 PUM1 CYBB ATF7 C5AR2 ZNF562 MRE11 BAZ1B APPL2 TTC23 USP22 DHRS12 MS4A4E FCHO2 GASK1B RAD51D ZDHHC3 RCN3 HOOK3 LARP1 NEMF DDX19B PNPLA7 ATP6V0A1 FYRD1 STX16 DYNC1H1 ARHGAP17 MRC1 MAN1C1 PRMT7 P2RY6 SELENOP RAB39A CBX7 EXOSC10 PDPR CLIC2 RNF115 ASPH ZNF333 AKAP11 UBE2E1 ZNF362 DOCK4 SNX18 GATAD1 FGD2 RANBP17 IGF1 TNPO2 MEF2C TPD52L2 FAM228B IDH1 FOXJ3 HP1BP3 ANXA4 CXCL12 SH2B3 EXOC3 MTCH1 CEP57L1 ATXN3 HMGN1 GPI SLC38A6 PGBD5 DHX32 SSBP2 EPS15 MS4A7 AKAP10 DST P3H2 PHF8 USP37 TUBGCP5 SLC35D2 RYK HLA-DMA HTR7 TPST1 SLF2 RNASET2 PKD1 CD302 GPR34 ETFDH BKGD JMJD1C WDR41 YBX1 ANKRD26 WWP1 VPS37C TGFBRAP1 MKNK1 NFIC TCAF1 MEGF6 SREBF1 ASCC1 IMMP2L FRMD4A PCTP FARP2 CYTH3 CASS4 QSER1 UACA GSN SNX9 ENGASE SRGAP2B OGFRL1 FUBP3 ANAPC5 QKI ARHGAP32 TENT5A MCCC1 FAM110B BTF3L4 ADNP SART1 DUS1L SPAG9 SYT1 TCERG1 TRAK1 ZFHX3 ARSB GOLGA1 UBN2 PANK2 RNF216 KANTR PARP14 ROCK1 SAMD4B DPH6 MAGI1 ZMIZ2 FAM193A RPAP2 WWC2 HLA-DPB1 HNRNPUL1 GOSR1 TIMP2 LARGE1 ANKRD6 THUMPD2 PCM1 NOTCH2 RALBP1 CHKA GPATCH2L CSAD AFG3L2 PLAGL1 SNX2 HMGB1 CTPS2 PIK3AP1 TIMM23B CCDC112 NDUFA10 PIP5K1C ATG14 SH2D4A POLR2J3 HEATR5A GNA12 ABCC3 ZNF717 RNMT SP1 SRRM1 NARS1 ARHGEF12 TCF7L2 RIN2 VEGFB ABCD4 TCF12 SLC49A4 ITM2B PLA2G4A PPARA GCN1 GIGYF1 RCBTB2 ZNF451 USF2 ARNT HDAC2 RND3 PCF11 ZNRF2 TSPAN15 MSL3 LMAN1 OSBPL9 ARHGAP6 PPP6C ZNF326 TMEM62 SERPINB6 KCNQ1 RGS10 NCOA6 PSMC2 RAB31 PELI1 MTCL2 NHS PRKRIP1 ERCC6L2 UNC93B1 ACSM5 TMEM236 ST6GAL1 ZNF280D MSR1 KDM3A HS3ST4 FOXN3 RCOR3 BLTP3B ICA1 ERCC3 EPN1 GARRE1 ZNF146 ENOSF1 SPECC1L RAB11FIP2 LILRB5 YPEL5 CCDC144A FBXO42 PLXND1 MFSD1 SPRED1 SH3RF3 ATP10D HECTD2 KMT5A DPM1 SPECC1 CSE1L LTAP1 ANKLE2 UTP6 AP2A2 XPNPEP1 ARHGAP8 ANGEL1 WDFY3 HDAC9 INPPL1 PLA2G4C RBM14 ZNF704 SLFN11 FTCDNL1 WASHC3 IRF8 GPR107 MLXIPL RNF14 COA8 FDFT1 DENND3 OXR1 AHCYL1 SRSF6 MYO18A IFT122 PIK3C3 ARL5C MTHFD2L VKORC1L1 CABLES1 MICU3 GAREM1 TARBP1 PDGFB SLC38A9 PLXDC1 OCRL CDK5RAP1 INSR COPB2 GTPBP6 RAB1A YY1AP1 HADH DENND11 NCOA4 RAB32 PLEKHA5 UGGT2 KIDINS220 BRD4 RLF GFRA2 KCNMA1 CCNL2 MTMR14 AFF3 FRMD4B CD46 BLTP3A MTAP COG7 PIGN SCAMP5 PRPF8 NCOR2 CALCOCO2 BRWD1 DDX42 PCED1A UQCC1 WLS SIRPA DIPK2A MAP3K7 ORMDL1 MRPL20 PLEKHA2 NIPSNAP2 SNRNP70 TERF2IP GTF2IRD1 FBXO7 CDK9 SAMD4A ABHD12 MTFMT RPS6KA2 PER1 TIAM1 MED14 EVI5 SFXN2 RAB12 PRDM1 CAPZB CAPN3 HGF GARNL3 BLVRB WDR11 MCOLN1 ATP6V1E1 STON2 CCDC14 LY86 HEXA TFDP2 SIN3B CPED1 PYGL DIAPH2 HS1BP3 TMF1 YLPM1 DNAJC7 SLC2A5 LRRC41 PIGL LIMD1 BROX KAT8 FOXP2 PEAK1 EIF5 RBM39 CLASP2 ELMO1 TBC1D15 ANAPC1 KIAA0232 ADAMTS10 CLN8 SREK1 SCARF1 NSUN2 SFPQ HDX RBBP7 USP6NL RIC1 NPL NEK3 NXF1 SLC27A1 ZC3H6 TBC1D14 NLRP3 FAM53B NPEPL1 CYFIP1 SLC2A13 TRIM22 KBTBD12 CAPN7 CYBRD1 ZXDC ADCY2 PLEKHG5 PAIP2 RBFOX2 EDA PCBP3 NHSL1 GSTCD JDP2 PLD3 EPHB2 F13A1 FLI1 CIP2A DUT ENTPD6 GASK1A TXNDC16 FNBP4 EEF1AKMT2 NBPF10 OSBPL1A ZFYVE16 SMU1 MLXIP MAN1A1 UBE2K CHD7 ATXN2 ACYP2 KCNQ3 FAM204A TYROBP KIAA1328 ZDHHC17 FEZ2 PIP4K2B TMEM144 AKAP9 RERE FBXO22 WDR59 FOXO3 GDI2 PSMG2 SENP6 TMEM163 MYO15B RAB3GAP2 PI4KB RNF144B STK3 WASHC4 ZP3 SLC23A2 FGD6 U2SURP METTL2B CYTH4 RBSN RHBDF2 SOCS5 CMKLR1 VPS41 TAPT1 PLD2 KLHDC3 P4HA1 RBM28 DNMBP GTF2IRD2B RHOBTB1 RBM25 DAZAP1 SH3BGRL TMEM14B KAT2A PPIA IFI44L DOCK1 IGSF21 NUDT3 MTURN SARNP MIOS ACSS1 HOMER3 RNLS VPS13C SETD5 ZHX1 SNX29 SPATS2L GYS1 DOCK7 SYT17 FCHSD2 RCC1L LARP4 YTHDC2 ADGRA3 RPS6KB1 ITGB5 EIF2AK2 NUP133 ST7 KDM5D PLEKHH1 VPS36 EIF4G2 DMXL1 NUMA1 MYSM1 CANX CD4 RTN4 SMIM35 RAP2A NFX1 FUS INTS10 SLC47A1 SCN1B LRMDA POLA1 MATR3 ITGA9 PDGFC TTL DNAJC11 CREBL2 SORBS3 MAP4K3 UNK L3MBTL4 CREBRF ALG14 SEC63 PIGG AKAP8 PCBP2 TAF11 USP53 ZSWIM6 OPA1 SLC40A1 FAM177B NRP2 CBX1 PALD1 IFNGR2 CDC16 FHIT NUBPL HNMT MIDEAS DERA MGMT RSRC2 ZNF846 SCML1 ZNF266 MTA3 CPEB3 CACNA2D3 AKAP7 DAPK1 HMGXB4 FARP1 BRD2 WDR75 PAAF1 ANAPC16 PELI2 EBI3 FLOT1 ATP1B1 MARCKS NINJ1 IFNAR1 TM7SF3 EIF4A2 BIN1 TLR7 PTK2 WDR45B PHAF1 TMEM41B DHX57 FADS1 P2RY14 NBPF1 SUPT6H PHLPP1 ATP8B4 SF3B1 TAF7 LENG8 ZNF117 DIP2C PID1 ITSN1 PPP3CB NR1D2 IFI44 AIDA ZC3H14 CLPX ZMAT1 GAA ZNF621 IVD POLR2A TM9SF3 FBXL4 ROCK2 UBL3 EXD3 HOOK2 GMEB1 PLEKHO2 COPA IL15RA DDI2 ARHGEF10L ST13 BNIP3L GYPC WIPI2 BCAT1 TBC1D16 NRIP1 IRF2BP2 KHDRBS3 ZNF395 GLCE SLC45A4 TERF2 SULT1A1 MAPKAPK5 OAS1 IL18 FAM91A1 EYA2 EPB41L2 CSF1R UBXN4 FAM193B WBP1L IFT52 SLCO2B1 RILPL1 ARMCX4 SIPA1L2 SLC1A3 NISCH ALDH7A1 ITPR2 CLCN5 SHPRH PNRC1 POGZ SCAMP2 TLR5 CSDE1 TSHZ3 EFR3A MNAT1 HNRNPDL NAGLU MSANTD2 IBTK JUN BCLAF1 TMEM50B MMP24OS ATP6V1C1 DTWD2 ARPP19 CNTLN PRKN GGT7 CHD9 HSP90AA1 IL6ST KCNMB4 DYNC2H1 DHRSX TRIOBP RUBCNL OPHN1 AOPEP ZNF516 DNAAF9 ARHGEF40 PIAS2 CCDC82 SLC22A23 AUH CLNS1A TRPM2 GAS2L3 ARFIP1 ARFGEF2 ZNF37A EXOC7 MTSS1 RNF135 CD93 TRIM66 AFF4 DDX17 EGR1 ATP5MC2 ACAD10 ABLIM3 RAPH1 RABL6 COX19 HMG20A UVSSA TMEM268 GBE1 B4GALT1 ITPRID2 LAIR1 SKP2 NUCKS1 NR2C1 MLLT6 FMN1 MERTK PLEKHA1 ZRANB1 CCDC149 ZNF706 IPO9 HSPBAP1 ICE1 CACUL1 CTNNBIP1 FAF2 ANKAR TMEM63B LRRC28 DUSP6 HLA-DQB1 MPRIP SMARCA5 ABL2 RNF114 MEF2D ANK2 EAF2 TATDN3 KRCC1 SLC35F5 LMBR1L FAM114A1 SNX1 H6PD WASHC1 GOLM2 TNPO1 NFIA STX7 BCOR HIBADH STAT2 SESN3 FNIP2 ARHGAP5 SMG6 TGIF2 NLGN4Y ADAP2 CTNND1 TARDBP KLHL12 PARVB GOLGB1 SNX13 NMD3 PPM1F ECD ZC3H11A ATG10 CHPT1 FOLR2 KLHL24 MBNL2 GPR155 PPP4R3B HNRNPA3 POLK ARHGAP22 NAA15 ZNF618 TPCN1 PNISR NAA20 NAALADL2 DDX3X SHMT1 TMEM106A CUL4B ZYG11B AHCTF1 VPS35 ALKBH1 DCAF12 FGGY APPL1 DYNC2I1 RUFY1 TPM1
Column: 41467_2025_62964_MOESM10_ESM.xlsx-Macro9-gene

Paper: PMC12375038 (part 12 of 17)
